Paper: PMC7480115 (part 2 of 2)
Source: Rummagene, which extracts columns of genes from supplementary tables. Genes are given as human symbols even where the study used another organism, and not in the table's order.

Column: JCB_201908078_TableS2.xlsx-siSART3-Unnamed_0
Genes (1009): AARS1 ABCE1 ABI2 ACBD5 ACBD6 ACOX1 ACTA2 ADAMTS9 ADISSP AEN AGO1 AHDC1 AIFM2 AIP AIRIM AK4 AKAP1 AKAP12 AKAP9 AKR7A2 ALDH1A3 ALKBH2 ALKBH5 AMMECR1 ANKFY1 ANKIB1 ANKRD1 ANKRD28 ANKS1A ANP32A ANP32E ANXA2 AP1M1 APBB2 APC APH1A APIP APOBEC3C APOOL APPL1 APPL2 AR ARFGEF1 ARG2 ARHGAP23 ARHGEF10 ARHGEF19 ARID3A ARID4A ARID5B ARIH2 ARL3 ARL4C ARL5A ARPC1B ARPC4 ARPP19 ASPM ATF1 ATF3 ATG10 ATG9A ATL3 ATP23 ATP2B1 ATP6V1B2 ATP6V1F ATPAF1 ATPSCKMT ATRX AVPI1 B4GALT4 BAMBI BAX BAZ1A BAZ2B BBC3 BBX BCAP29 BDNF BDP1 BICD1 BICRAL BIRC2 BIRC3 BMAL2 BOLA1 BPTF BTAF1 BTBD6 BTF3L4 BUD31 BZW1 C15orf61 C1GALT1 C2orf69 C6orf62 C8orf76 C9orf40 C9orf78 CA8 CACNG8 CACUL1 CALM1 CALM2 CANT1 CAP1 CAPN5 CAPRIN2 CAPZA1 CASP7 CASP8AP2 CAST CAV1 CAV2 CBX5 CCAR1 CCDC124 CCDC186 CCDC25 CCDC47 CCDC88A CCL2 CCNC CCNG1 CCNYL1 CCSER2 CD2AP CD2BP2 CD59 CDC25A CDC42 CDCA4 CDIPT CDK2 CDKN1A CEMIP2 CENPE CENPF CENPK CENPP CEP290 CEP83 CETN2 CFAP251 CFAP298 CFDP1 CHD4 CHMP4C CHRAC1 CHSY1 CHURC1 CLEC4E CLIP1 CLK1 CLNS1A CLOCK CLSPN CMAS CNNM2 CNP COL5A2 COMMD2 COMMD8 COPS7A COPS7B COPS9 COQ2 COX14 COXFA4L3 CPD CRADD CREBL2 CREM CSNK1D CSPP1 CSTF1 CTDSP2 CTNNAL1 CTNNB1 CTNNBL1 CTSO CUL2 CXCL1 CXCL2 CXCL3 CXCL5 CYCS CYFIP2 DAP DBT DCDC2 DCP1B DCPH1 DCPS DCTN5 DCTPP1 DDB2 DDX18 DDX21 DDX46 DDX49 DDX60L DEF8 DENND10 DEPDC1 DERL2 DEXI DHCR7 DHRS13 DHRS7B DHX36 DKC1 DLX5 DMAC2 DNAJC19 DNAJC30 DNAJC5 DNAL4 DNMBP DOCK5 DOLK DPY19L1 DROSHA DSP DST DTD2 DUS2 DUSP2 DVL2 DYNC1I2 DYNC1LI2 DYNLL2 DYNLT1 DYNLT3 E2F2 EAF1 EDEM1 EDEM3 EDN1 EDN2 EEF1A1 EFNA5 EFNB2 EGFR EHF EI24 EID1 EIF1AX EIF3A EIF3L EIF4A1 EIF4G3 EIF5 EIF5A2 EIPR1 ELL2 ELOVL4 ELOVL6 ELOVL7 ELP4 ENOPH1 ENOX2 ENSA EPDR1 EPRS1 EPS15 EPS15L1 ERBIN ERCC6L EREG ERICH1 ERLIN2 ERLN ETNK1 ETS1 EVA1C EXOC6 EXTL3 EZH2 F2RL1 FAM120A FAM171A1 FAM204A FAM222B FAM3C FAM50A FAM53C FAS FASTKD2 FBXL16 FBXO22 FBXW4 FCSK FDXR FEM1B FEZ2 FGD6 FGFBP1 FGFBP3 FITM2 FIZ1 FNDC3B FNIP2 FOXM1 FOXP1 FSIP1 FSTL4 FUOM FUT8 FYB1 FYTTD1 FZD3 FZD5 GABARAPL1 GALNT1 GATA4 GCC2 GDF11 GDF15 GFPT2 GHITM GID4 GLCE GLO1 GMPPA GNAQ GNB1 GNPDA1 GNPNAT1 GOLM2 GOPC GOSR1 GPATCH8 GPCPD1 GPR180 GPRIN1 GPT2 GRK2 GRSF1 GSAP GSE1 GSS GTF2H1 GXYLT1 H1-0 H2AC6 H2BC5 HADHA HAUS6 HDAC5 HDDC3 HEATR3 HEBP2 HECTD1 HELLS HEMK1 HHAT HIC2 HINT3 HIP1 HIPK1 HLTF HMBOX1 HMCES HMGB1 HMGXB4 HNRNPH1 HNRNPU HOOK1 HOOK3 HOXA10 HOXC13 HR HSD17B11 HSD17B14 HSD17B7 HSDL2 HSP90AA1 HSPA2 HSPA5 HSPD1 HSPH1 HUS1 IBTK IDI1 IER2 IFT20 IGBP1 IGF2R IGFBP3 IL11 IL1R1 IL27RA IL6ST IMP3 INHBB INSR IP6K1 IPMK IPO7 IQGAP2 IREB2 ISCA1 ISG15 ISL2 IST1 ITGA2 ITGA6 ITGAV ITGB1 ITPRID2 JAG1 JMJD1C KATNAL1 KCMF1 KCTD10 KGD4 KIF21A KIF2C KIF3C KIF5B KIF5C KLF10 KLF2 KLF6 KLHDC10 KLHL23 KLHL5 KLHL8 KMT2C KPNA4 KRR1 KRT6A KTN1 LACTB LAMC2 LAPTM4B LARP1B LDHA LGSN LIMA1 LIMS1 LIN7C LMO4 LNPEP LNPK LONRF1 LPGAT1 LPP LRP12 LRPAP1 LRPPRC LRRC8A LRRFIP1 LSM4 LTV1 LUZP1 LYAR LYPD1 LYRM9 M6PR MACROH2A1 MAD2L1 MAGED1 MAGT1 MALT1 MAML1 MAP1B MAP3K2 MAP3K20 MAP3K3 MAP3K7 MAP4K4 MAP7D3 MAP9 MAPK6 MAPK8IP1 MAPT MARCHF7 MARVELD2 MAST3 MATR3 MBD6 MBP MCCC1 MDM2 MED1 MED13 MED13L MED8 METAP1D METTL13 METTL14 MFAP3 MFF MFSD6 MGA MGME1 MIB1 MICA MICB MIS18A MKLN1 MLLT1 MLLT11 MMUT MNAT1 MOK MPP7 MPV17L2 MRAS MROH1 MRPL27 MRPL37 MRPL45 MRPS16 MRPS25 MRPS27 MST1R MT1X MTDH MTF1 MTHFD1 MTHFD2 MTLN MTMR9 MTR MTRR MVB12B MVD MYADM MYCBP2 MYEOV MYL6B MYO9A N4BP2 NAA15 NAA20 NABP2 NAP1L1 NAT10 NAV1 NCEH1 NCKAP5 NDFIP2 NDRG1 NDUFS1 NDUFS6 NDUFS7 NECAP1 NECTIN1 NEDD4L NEK7 NEMF NEURL1B NFIB NFKB1 NFX1 NIBAN1 NIN NINJ1 NIP7 NIPBL NLN NMB NMI NOA1 NOB1 NOL8 NOP53 NOTCH2 NQO1 NR1D2 NR3C1 NRAS NRP1 NSD3 NSDHL NSMCE1 NSMCE3 NSRP1 NT5E NTAQ1 NTPCR NUCKS1 NUDT16 NUDT16L1 NUDT2 NUDT21 NXPE3 OAS3 OLFM1 ORAI3 OSBPL8 OSCP1 OSTC OSTM1 OXLD1 OXR1 PA2G4 PABIR2 PACS2 PAK2 PALLD PALM2AKAP2 PANK3 PAQR5 PARD3 PARK7 PARN PATL1 PCED1B PCSK5 PDCD4 PDE8A PDS5A PEDS1 PEG10 PER1 PERP PEX19 PFDN4 PGM2L1 PGPEP1 PHACTR2 PHACTR4 PHB1 PHF6 PHGDH PHLDA3 PHLDB2 PHLPP2 PI4K2A PICALM PINK1 PIP4K2A PKN2 PLAAT3 PLAU PLOD2 PLXNA1 PLXNB1 PMPCB PNISR PODXL POLE4 POLR1D POLR1F POLR1G POLR2F POLR2H POLR2J PON2 POU2F1 PPCS PPIB PPIG PPIP5K2 PPM1D PPM1F PPP1CC PPP1R12A PPP2R1B PPP2R5B PRDM4 PRKAA1 PRKAG1 PRKAR2B PRKDC PRKRIP1 PRP4K PRPF38B PRPF40A PRXL2A PSAT1 PSKH1 PSMA4 PSMB6 PTCD3 PTP4A2 PTPN12 PTX3 PWWP2A PXMP4 QKI QPRT RAB23 RAB31 RAB32 RAB8B RAD23A RALBP1 RAP2C RBBP8 RBCK1 RBFOX2 RBM47 RBMS2 RBPJ RBPMS2 RDH10 RDX RELCH RERG REST RETREG2 RETREG3 REXO2 RFC1 RFC3 RGS17 RICTOR RIDA RIF1 RIOK2 RIOK3 RLF RMI1 RMND5A RNF121 RNF13 RNF157 RNF213 RNF8 RO60 ROCK2 RPL22L1 RPL34 RPP40 RPS6KA3 RRN3 RRP1 RRP15 RSAD1 RSBN1L RTCB RTN4 RXYLT1 SAMD1 SAMM50 SAP30BP SART3 SAT2 SBK1 SCAF11 SCN9A SCOC SDC1 SDCCAG8 SEC11C SEC22C SEC61A1 SEC62 SECISBP2 SEH1L SEMA3A SEMA4C SEPTIN11 SERBP1 SERINC3 SERPINE1 SESN1 SESN2 SET SETD7 SF3B5 SGK3 SGMS1 SGSM3 SH2D3A SH3BP5L SH3KBP1 SH3RF1 SIDT1 SIRT1 SKIC3 SLC22A3 SLC23A2 SLC25A17 SLC25A24 SLC25A6 SLC35A4 SLC35D4 SLC37A4 SLC38A1 SLC38A2 SLC44A1 SLC47A1 SLC4A4 SLC4A7 SLC5A6 SLC60A2 SLC7A11 SLC7A2 SLC7A6 SLF1 SLFN11 SLFN5 SLK SLU7 SMARCC1 SMC2 SMC3 SMC4 SMC6 SMCHD1 SMG9 SMIM14 SMUG1 SMURF2 SNAP23 SNX7 SOCS2 SON SOWAHC SPA17 SPART SPAST SPDL1 SPECC1 SPIRE1 SPOP SPOPL SPPL2A SPR SPTBN1 SQLE SQOR SREK1 SRGAP1 SRRM1 SRSF11 ST3GAL5 STAG1 STAG2 STAMBPL1 STC1 STEEP1 STIL STK36 STMN3 STOM STRN3 STX3 STXBP1 SUCO SUDS3 SULF2 SUMO3 SUPT4H1 SUZ12 SVIL SWI5 SYNJ2 TACC1 TACSTD2 TAF1D TAOK1 TAOK3 TBC1D4 TBC1D8 TBCC TBL1XR1 TCERG1 TCP11L1 TDG TDP2 TENT5A TFAP2C TFB2M TFPI TFPI2 TFRC TGFA TGOLN2 THBS1 THG1L THOC1 THOC2 THOC5 THRAP3 THSD4 TIAL1 TIGAR TIMCC TIMM10B TIMM13 TIMM17B TIMP3 TIPARP TJP1 TLCD3A TM7SF2 TMA16 TMED3 TMED4 TMED5 TMEM101 TMEM126B TMEM127 TMEM144 TMEM14A TMEM158 TMEM177 TMEM198 TMEM218 TMEM237 TMEM245 TMEM38B TMEM9 TNFRSF10A TNFRSF10B TNPO3 TNRC6A TNS4 TOB1 TOP2A TOPORS TOR1AIP2 TOX4 TP53I3 TP63 TPBG TPD52 TPRG1L TRIAP1 TRIM37 TRIM44 TRPA1 TSN TTF1 TXN2 TXNL4B U2SURP UACA UBE3A UBE3C UBE4A UBL3 UBLCP1 UCK2 UHMK1 UPF2 UQCC3 UROS USP22 USP34 USP37 USP7 UTP23 UTRN VCAN VDAC1 VEPH1 VEZT VPS36 VPS41 VTA1 WASF1 WDR1 WSB1 WWP1 XBP1 XDH XIAP XPC XPO6 XYLT2 YARS1 YTHDF3 YWHAZ ZBED2 ZBTB10 ZBTB20 ZC3H13 ZC3H15 ZC3HAV1 ZCCHC9 ZDHHC6 ZFAND1 ZFAND5 ZFHX3 ZFR ZFYVE16 ZHX1 ZIC2 ZKSCAN1 ZMAT5 ZMYND11 ZMYND8 ZNF121 ZNF133 ZNF219 ZNF276 ZNF277 ZNF428 ZNF496 ZNF516 ZNF562 ZNF587 ZNF593 ZNF605 ZNF652 ZNF706 ZNF775 ZNHIT6 ZNRF3 ZXDC

Column: JCB_201908078_TableS2.xlsx-siSART3_TNF-Unnamed_0
Genes (477): ACBD5 ACOX1 ACTA2 ACTR1B ADAMTS9 ADAT1 ADGRA3 ADI1 AEBP2 AEN AIRIM AK4 ALDH1A3 ALKBH5 AMH ANAPC13 ANKFY1 ANP32A ANXA2 AP3M1 APIP ARID3A ARIH1 ARL16 ARL3 ARL4D ARPC1B ATF1 ATF3 ATP23 ATP5MJ ATP5MK ATP6V1B2 ATPSCKMT B4GALT4 BAMBI BAX BDNF BEX3 BICD2 BLTP3A BLZF1 BMAL1 BMAL2 C14orf119 C8orf76 C9orf40 C9orf78 CALM1 CAMK2D CAV1 CBR1 CBX5 CCL2 CCNB1IP1 CCNC CCNG1 CD83 CDA CDC42 CDK2 CEMIP2 CENPP CEP41 CFAP298 CFAP68 CFD CFDP1 CHD4 CHD9 CHRAC1 CHURC1 CKAP4 CLGN CLNS1A CLPTM1L CMAS CMTM4 COMMD2 COMMD8 COX19 COX7B CREBL2 CREM CRIPT CRYAB CRYZ CSF2 CSTF3 CTNNAL1 CXCL1 CXCL2 CXCL3 CXCL5 CYFIP2 CYRIB DALRD3 DAZAP2 DDB2 DDX17 DDX55 DDX6 DENND10 DEPDC1 DHCR7 DHFR2 DIMT1 DKC1 DLGAP5 DNAJC11 DNAJC19 DPH3 DPH5 DPY19L1 DROSHA DTD2 DUSP12 EAF1 EBI3 ECHDC1 EDA2R EEF1A1 EFNB2 EFR3A EGLN1 EIF2S3 EIF4A2 EIPR1 ELL2 ELOVL2 ELOVL4 ELOVL7 ELP4 ENOPH1 ENSA EPDR1 ERBIN ERLIN2 F3 FADS1 FAF2 FAM120A FAM171A1 FAM177A1 FAM3C FAS FBXO22 FDFT1 FDXR FEZ2 FGFBP1 FGFR1OP2 FSCN1 FUNDC2 FYB1 FYTTD1 FZD2 GDF11 GHITM GLO1 GNAS GNB1 GNG5 GNPDA1 GNPNAT1 GOLM1 GOLM2 GOLT1B GOPC GPR180 GPR87 GPT2 GRHL3 GRK2 GRPEL2 GRSF1 GSE1 GXYLT1 H2AC6 H2BC5 HAS3 HBEGF HBP1 HEBP2 HERC2 HHAT HINT3 HIPK1 HMGCR HMMR HOMER1 HOXA1 HOXA10 HPRT1 HSPA2 HSPA5 HSPD1 IDI1 IFI44 IGF2R IGFBP3 IGFL1 IL11 IL15 IL27RA IPO7 IQGAP2 IREB2 IRS2 ISCA1 ITGA3 ITGA6 ITGB4 KBTBD2 KCMF1 KIF18A KIF5B KLF10 KLF2 KLHL8 KRT15 KRT16 KRT5 KRT6A KRT7 KRT81 LAMA5 LAMC2 LIMS1 LMO4 LRRC8C LRRFIP1 LSM3 LTAP1 LUZP1 LYPD1 LYRM1 M6PR MAD2L1 MAGT1 MALT1 MAP3K3 MAP3K6 MAPT MARVELD3 MBOAT1 MCL1 MDM2 MED8 MLLT11 MLPH MOB3C MOK MRPL27 MRPL45 MRPL47 MRPL50 MRPS16 MRPS33 MT1X MTHFD2 MTLN MYADM NAB2 NCEH1 NDC1 NDRG1 NDUFA5 NDUFB1 NECAP1 NECTIN1 NEDD4L NEK3 NEK7 NIP7 NMI NPTX1 NTAQ1 NTPCR NUAK1 NUDT15 NUDT6 NUP35 NUP37 OGA OMA1 OSGIN1 OSTM1 PA2G4 PALS1 PANK3 PAQR5 PARN PDCD4 PDLIM7 PEX19 PEX2 PFKFB4 PFN2 PGPEP1 PHLDA2 PIAS1 PIGK PIGV PINK1 PLAC8 PLAT PLAU PLAUR PLEKHA2 PLOD2 PLP2 PLXNA2 POGLUT3 POLH POLR1G POLR2H POLR2K POM121C PPCS PPP1CC PPP4R3A PPP6R3 PRKAR2B PRKX PRR13 PRXL2A PSMA2 PSMA4 PSMC6 PSMD6 PTP4A2 PTX3 PWWP2A PYGB QSER1 RAB22A RAB27A RAB29 RAB31 RAC1 RAD23A RAI14 RALBP1 RAP2C RBFOX2 RBMS2 RBPJ RBPMS2 RDH10 RFTN1 RIOK2 RLF RMND5A RNF19B RPA3 RPF2 RPIA RPP40 RRM2B RRN3 RTN4 RUFY1 RXYLT1 SAMD1 SART3 SC5D SCARB1 SCOC SDCCAG8 SDHAF3 SEC11C SEC14L2 SEC22C SECISBP2 SEH1L SERINC3 SERPINE1 SESN1 SETD7 SFN SGK3 SGMS1 SKIC3 SKP1 SLC16A3 SLC18B1 SLC22A3 SLC23A2 SLC25A17 SLC2A3 SLC30A6 SLC35B4 SLC38A9 SLC7A2 SMAD6 SMARCC1 SMIM14 SNX7 SOCS2 SOWAHC SOX4 SPARC SPECC1 SPOPL SQOR SRRM1 ST3GAL5 STARD4 STOM STXBP5 TAF5 TANK TBC1D4 TCIM TDG TFRC TGFA TGOLN2 THRA TIGAR TIMCC TIMM9 TM2D2 TM2D3 TM7SF2 TM7SF3 TMED4 TMEM106C TMEM116 TMEM144 TMEM14A TMEM158 TMEM245 TMEM40 TNFAIP2 TNFRSF10A TNFRSF25 TNRC6A TNS4 TOR1AIP2 TPD52 TRIM44 TSN TSR2 TTC39C TUBA1A TUBA1B TUBB3 TUBB6 UBE3C UBL3 UBR3 UCK2 UFSP2 UHMK1 UNC93B1 USP22 USP7 UTP23 UVRAG VDAC1 VDR VPS41 VTA1 WASF1 WDR36 WDR75 XRN1 YWHAH ZBED2 ZFR ZHX1 ZMAT3 ZNF276 ZNF622 ZNF652
